Paper: PMC9691778
Source: Rummagene, which extracts columns of genes from supplementary tables. Genes are given as human symbols even where the study used another organism, and not in the table's order.

Column: DataSheet_2.docx-0-Gene
Caption: to IFNAR2 WT iPS-Mϕ ( Figure 1E ). Responses to IFNγ were preserved ( **Figure S1**)  Click here for additional data file
Genes (5): IFNL1 IFNB1 GAPDH IL1B IL6

Column: DataSheet_3.xlsx-WT_ZIKV_vs_MUT_ZIKV-Gene
Caption: Click here for additional data file
Genes (406): SULT1E1 RNF43 TRIM5 IRAG1 CPA4 TLCD4 CHGB CDHR3 ARMH4 IL1RN APOBEC3F TRIL CLMP EIF2AK2 HP MAGED4B SORBS2 SLFN12L XAF1 AMOTL2 TYRP1 BTN3A3 STAMBPL1 TMEM171 CXCL11 ERMN OCSTAMP RIGI HESX1 FHL1 PLAAT4 CCDC194 CFH ACOD1 SLC1A1 PASK IFIT1 ITGA11 CTSF GMPR FBLIM1 REELD1 SCG2 CXCR2 DDX60L EPHA7 SERPING1 KCNJ12 FERMT1 EGFL6 TNFRSF19 ZNF385D HR NEURL1B PCDHA2 RBM43 SLPI CCN1 APOL1 TRIM31 AICDA KDR MLKL RHPN1 USH1C PLPP2 BATF2 MAP2 HLA-DOA TRIM4 LRATD1 ABCC6 SAMD9L GPBAR1 APOL3 CHRNA3 TDRP NT5E SBSPON ELAVL4 ZBP1 FRZB SLC8A1 NPIPA8 MDK PCDHB16 CLDN23 GBP3 EPDR1 FGF5 ARSI HS6ST2 SYT5 FRAS1 EPSTI1 GUCY1A1 GBP4 MAL2 SLC40A1 OAS2 MID1 IFITM3 GPC1 P2RY14 CXCL9 LAMB1 CXCL10 PTPRU GRIN3A FBLN2 RSAD2 KAZALD1 SLFN12 KCTD14 CNDP1 C1R BNC1 DKK1 CSRP2 PNMA8B WNT2 IFTAP AZIN2 PCDHAC2 SIGLEC12 GASK1A SRPX SCN8A POU6F1 SYNPO2 KCTD15 MASP1 ADD2 TBX15 LURAP1L HAPLN3 LAG3 SLC38A5 ADAMTS3 COL20A1 DDAH1 HELZ2 SCIMP NPY VCAN RGS4 CDC42EP1 TNNC1 FREM2 HLA-F NLRC5 RUMY3 CARNS1 KIAA0040 USP18 CAV2 ASAH2 SH3BP4 NT5C3A FIGN IFI44 GALM UNC5C RSPO2 ANGPTL1 KIAA1217 CD7 SAMD9 STAP1 COL24A1 APOBEC3G ZNF618 OSBPL10 PROM1 STMN2 GLDN LARP6 HOXC6 ZBTB42 TGFBI SERPINE3 VPREB3 SFRP4 NCAM2 ATP2B2 C2orf72 EDIL3 IDO1 STK31 IGFBP4 OAS1 SMIM11 LYVE1 TMEM200B CYP19A1 C7 IFI35 MICU3 UBA7 TNFSF10 GIMAP7 HSH2D NKD1 ASCL2 NNMT MEIS2 SH3RF2 EFEMP1 RABGAP1L PLEKHA6 LY6E EXOC3L1 WWC1 FYB2 CCL7 PDGFRL TRIB2 CXCR4 ISG15 LRRN4 OGN MMP13 DNAH10 ZNF558 CDKL1 SCIN SP110 LMCD1 IFI6 NKAIN1 GRIP2 ZNF229 FLRT3 C1S NELL1 OAS3 ADAMTS6 MYL9 PARM1 BAHCC1 APOBEC3H MNDA SELL JPH2 RFX4 KCTD16 GPR143 STAT1 TRIM34 ANXA8 LOX TNK1 HGFAC KRT8 CD69 CCL2 GBP1 PLA2G2A PITX2 ENDOD1 PKHD1L1 F2RL3 NEURL3 IFI27 MX2 WFIKKN1 CAPN11 CLSTN3 CCL8 TBX1 HSPB7 SLC22A16 SIDT2 GLI2 CYP2D6 GPR155 ABLIM1 PRRT2 SIGLEC1 RPH3A GAREM1 RHOH SLC8A3 RIMBP2 DPF3 DSCAM ANXA8L1 KRT19 PDCD1 IFIT3 FMO1 RCVRN BRIP1 TAGLN SECTM1 TASL IFITM1 FGL2 REM2 SCHIP1 MBOAT2 APOL4 DRD2 WIPF3 RETREG1 SERTAD4 ZNF541 PLSCR4 ZFP3 CNKSR2 ANTXR2 NUPR1 LILRA5 PAPPA2 TNFSF18 PDE4D IL12B NEXN P2RY6 SHFL MT2A KCNS3 FBXO2 SLC6A17 TRIM6 ANXA2R EFCAB5 PDK4 TBC1D3D GAREM2 CEP126 LRRN1 PCDH19 AIM2 SCGB3A2 DDX60 ARHGEF25 CD1D LGALS3BP RHOBTB1 ANKRD22 JAM3 IFI44L TSPAN5 NPIPA3 CAMK2N1 CCDC80 ATP10A RET LPAR6 SERTM2 JUP ACSBG1 MMP24 MOV10 MMP3 ITGA4 KLHDC7B RND2 TRIM14 PDYN CEACAM1 APOBEC3A IFNW1 PLCH2 MX1 NTNG2 TRIM25 AQP1 TRIM22 SYCE2 ETV7 KRT18 RTP4 POC1B-GALNT4 CAMSAP3 DNAH17 IFITM2 ANXA3 GUCA1A SLC27A3 CMPK2 PREX2 PSMB9 NKAIN4 IGFL2 GCNT1 MAP2K6 RUFY4 LGALS2 IL36RN NWD2 INSYN1 OTOF FAM110C STOX2 DAB2IP STON1-GTF2A1L CBR1 TMEM108 GNG11 CALHM6 TCIM DSP SMIM10L2B CR1L

Column: DataSheet_3.xlsx-WT_ZIKV_vs_MUT_ZIKV-symbol
Caption: Click here for additional data file
Genes (407): SLC40A1 CEP126 GBP4 APOBEC3A HLA-F NPIPA8 SP110 MT2A CLSTN3 OCSTAMP FBLIM1 RUFY4 NPY CYP19A1 CFH KCTD14 RSAD2 CAPN11 SH3BP4 TLCD4 SIGLEC12 TNNC1 RFX4 GPR143 SLC22A16 SMIM11 RGS4 HESX1 FREM2 NTNG2 CBR1 PCDHB16 PTPRU TBX1 TRIM22 RET CXCL10 ANKRD22 WIPF3 MDK ANXA3 ZNF558 SCIMP IFI44 MEIS2 RND2 MNDA CCDC194 FERMT1 CPA4 TASL DNAH17 SERPING1 GRIN3A SLC8A3 GPR155 ISG15 HGFAC WWC1 TRIM34 TBX15 EXOC3L1 TAGLN SERTAD4 PROM1 DNAH10 NEURL1B USH1C ASAH2 PDE4D CAV2 NKAIN1 KRT18 ANXA8L1 PLCH2 RSPO2 CD7 ZFP3 SELL MMP13 CCL2 JUP NWD2 PSMB9 SCG2 HP FGF5 PALM2AKAP2 MAGED4B NPIPA3 FIGN CLDN23 LRATD1 LRRN4 HSH2D PLA2G2A SRPX TBC1D3D PITX2 TRIM4 SLPI IFITM1 STAMBPL1 TYRP1 ASCL2 USP18 SCHIP1 BAHCC1 ATP10A LILRA5 CEACAM1 LARP6 STON1-GTF2A1L MID1 SBSPON EPHA7 SCIN NCAM2 KIAA0040 ABCC6 IFTAP SCGB3A2 SERTM2 MASP1 CYP2D6 CAMSAP3 UNC5C WFIKKN1 WNT2 P2RY14 PDK4 TRIB2 CR1L APOBEC3G PCDHA2 TNFSF10 ZBTB42 RUMY3 CXCR2 SAMD9 SMIM10L2B RIMBP2 AIM2 ATP2B2 PREX2 TRIL APOBEC3F ITGA11 HOXC6 KIAA1217 ACOD1 EFCAB5 NEURL3 TRIM25 NLRC5 PCDHAC2 MMP24 LAG3 RABGAP1L NEXN GPBAR1 F2RL3 IFITM3 MOV10 PLEKHA6 HR ADAMTS6 IFIT3 CCN1 GRIP2 GBP3 TNK1 SFRP4 IRAG1 AMOTL2 HAPLN3 SLC1A1 RHOBTB1 PASK PRRT2 C2orf72 ELAVL4 ZNF541 POC1B-GALNT4 JPH2 SYCE2 CHRNA3 ITGA4 VCAN ZNF229 EIF2AK2 SLFN12 KCNS3 LPAR6 EDIL3 C1R GBP1 ABLIM1 CXCL11 TSPAN5 MYL9 RBM43 LYVE1 SAMD9L IFIT1 KDR GPC1 DKK1 ARMH4 FBLN2 CLMP BTN3A3 RPH3A RTP4 ERMN GAREM2 TRIM6 SCN8A COL20A1 PKHD1L1 DDAH1 IFNW1 NKD1 UBA7 AQP1 DPF3 SORBS2 IDO1 KRT19 TMEM171 APOL1 MAL2 SYNPO2 PARM1 SHFL PDGFRL IFITM2 RNF43 CARNS1 SLFN12L LOX STMN2 CTSF SERPINE3 DAB2IP EGFL6 CDKL1 OGN FBXO2 GMPR TMEM200B BATF2 FRAS1 MAP2 MICU3 SIDT2 STAP1 ANGPTL1 LURAP1L PCDH19 CXCR4 ACSBG1 SIGLEC1 LGALS3BP XAF1 LY6E STAT1 IFI35 SLC6A17 CDHR3 GLI2 OAS2 HS6ST2 PAPPA2 GAREM1 CCDC80 EPDR1 GUCA1A COL24A1 TRIM31 NT5E DDX60L GIMAP7 LAMB1 RIGI PLSCR4 GNG11 APOL3 IGFL2 IL12B GALM RCVRN KCTD16 LMCD1 HELZ2 MATR3 KCNJ12 DRD2 DSCAM SECTM1 P2RY6 IL36RN TMEM108 ENDOD1 ANTXR2 CSRP2 POU6F1 VPREB3 KLHDC7B JAM3 CD1D IFI44L TGFBI BRIP1 IFI6 ANXA8 MX2 KAZALD1 CNKSR2 FAM110C C1S APOBEC3H ETV7 SLC38A5 REM2 RHPN1 KCTD15 HLA-DOA CNDP1 OAS1 CXCL9 NKAIN4 PLAAT4 KRT8 NT5C3A FLRT3 STK31 NNMT ARSI CCL7 CHGB C7 CAMK2N1 GUCY1A1 FHL1 STOX2 NELL1 PDYN IL1RN CCL8 GASK1A LGALS2 TDRP SYT5 EFEMP1 TRIM14 ANXA2R TNFRSF19 AZIN2 SLC8A1 GCNT1 OSBPL10 CMPK2 ZNF385D FYB2 FMO1 ADD2 PDCD1 MLKL PLPP2 PNMA8B NUPR1 OAS3 IFI27 BNC1 CD69 SH3RF2 APOL4 DDX60 OTOF CDC42EP1 INSYN1 EPSTI1 MMP3 MBOAT2 GLDN FRZB ZNF618 TNFSF18 IGFBP4 MX1 ZBP1 ADAMTS3 AICDA RETREG1 SLC27A3 DSP RHOH MAP2K6 HSPB7 CALHM6 LRRN1 TCIM TRIM5 FGL2 ARHGEF25 SULT1E1

Column: DataSheet_3.xlsx-WT_MOCK_vs_MUT_MOCK-Gene
Caption: Click here for additional data file
Genes (158): TPPP HLA-DQB1 STMN2 CXCL10 RTP4 CXCL9 OGDHL SELL NEURL3 CXCL11 ANXA8 ARSJ MX2 ISG15 KLF5 ZBP1 RGS4 PDK4 HLA-DRB1 RFTN2 PDE5A LYVE1 SEMA3D SMPDL3B HLA-DQA2 PLXNB3 IFIT1 PRSS35 TRHDE FAT1 IFI44L KCNQ5 TRIM4 GUCY2D LRRN4 PARM1 KCTD16 ASPN SYNPO2 SYTL4 PGM5 FLRT3 FGF10 LRRC1 CARNS1 CCDC180 STK32A FAM110C PLCH2 CR1L MMP24 HLA-DQA1 FREM2 NPNT SLC22A17 IFI27 IFI6 LSAMP NDRG4 NFE2L3 PHLDB2 LGALS3BP ADAMTS16 RPH3A ZNF229 HES4 PCDH17 PTGES EPSTI1 USH1C HSPB7 GPRC5A COL4A6 IFIT2 EPS8L2 AMOTL2 GRIN1 HR LAMA5 ANGPTL1 TNXB KIF1A MX1 MATN2 LY6E BDKRB1 IFITM1 TRIM63 LAMC2 SRPX ELOVL2 TNNI1 TNFSF18 SAMD9L FBXL16 PALM GAREM2 GABRG3 CMPK2 PDLIM1 CLEC4E CEMIP RSAD2 IFIT3 FRAS1 SYT14 RERG FGFR2 HLA-DQB2 HELZ2 CSMD1 XAF1 PLEKHG6 USP18 PCDHGB5 MARK1 FSD1 LRP1B ANXA3 ANKS1B MYO5B HLA-DRB5 HLA-F HLA-DPA1 OTOG SH3BP4 SLC5A12 SMIM35 NKAIN1 LRP2 GABRE AQP1 ZNF69 SLC34A2 OAS2 ETV7 ARHGEF25 ITGB6 DRICH1 FGF2 ASAH2 BEX2 CX3CR1 FMO1 TUBA4A MYEOV IFI44 HYDIN PKHD1L1 CEP126 SYNPO SMOC2 IFTAP OASL PTPRD NIPAL4 TBX15 MMP7

Column: DataSheet_3.xlsx-WT_MOCK_vs_MUT_MOCK-symbol
Caption: Click here for additional data file
Genes (159): LYVE1 ANKS1B STK32A CXCL10 HES4 IFI27 MX1 LAMA5 FBXL16 HLA-DPA1 PLEKHG6 HLA-DQA2 IFIT2 ISG15 TPPP LAMC2 MYO5B FGFR2 EPSTI1 ELOVL2 HSPB7 HLA-DQB1 TRHDE NEURL3 FSD1 GABRG3 PALM RERG MATN2 LGALS3BP NKAIN1 CXCL11 MARK1 HELZ2 PHLDB2 ZBP1 PTPRD GUCY2D SH3BP4 FGF10 SEMA3D CEMIP SYTL4 IFITM1 PKHD1L1 BDKRB1 LRP1B PCDH17 USH1C GRIN1 ADAMTS16 TNNI1 LRRN4 SLC34A2 SLC5A12 PRSS35 TNXB FRAS1 RPH3A SELL SRPX LY6E HLA-DQB2 TBX15 PCDHGB5 RSAD2 CARNS1 STMN2 ARHGEF25 KLF5 SLC22A17 SYT14 ITGB6 PGM5 SYNPO2 LRP2 GPRC5A PLCH2 RTP4 BEX2 TRIM63 ARSJ RGS4 HLA-DRB1 SMPDL3B OGDHL CSMD1 SAMD9L GAREM2 TUBA4A PLXNB3 SYNPO IFIT3 NIPAL4 CX3CR1 FREM2 ANXA8 HLA-DRB5 IFI44 AMOTL2 LSAMP OTOG HLA-DQA1 ANGPTL1 IFI44L MTCL3 CLEC4E COL4A6 KCTD16 PDE5A PDK4 IFTAP OASL ETV7 NPNT HLA-F PTGES LRRC1 AQP1 PARM1 FLRT3 ASAH2 CR1L MMP7 NFE2L3 ZNF69 SMIM35 IFIT1 CEP126 RFTN2 ASPN OAS2 DRICH1 XAF1 HYDIN IFI6 KCNQ5 HR CXCL9 FAT1 ANXA3 KIF1A NDRG4 USP18 FMO1 CMPK2 TRIM4 MX2 MMP24 EPS8L2 ZNF229 CCDC180 PDLIM1 GABRE FAM110C SMOC2 TNFSF18 MYEOV FGF2

Column: DataSheet_3.xlsx-WT_MOCK_vs_WT_ZIKV-Gene
Caption: Click here for additional data file
Genes (387): SOCS3 COL13A1 IFIT2 SLC22A4 USP18 WARS1 CSMD1 RTL9 HESX1 NFE2L3 EXOC3L1 GCH1 APLN TNFSF13B ASTL P2RX1 ADAMTS16 NEXN NT5C3A CCL4 IFNB1 CD7 RNF43 CLEC4E SAA1 VEGFC ATAD3C NPR1 MX2 EML6 ZNF395 STUM DIO2 SECTM1 CCL2 RTP4 DLEC1 IL32 LAG3 NEU4 HES4 GBP5 KLHL13 TJP2 FPR2 HSH2D RHEBL1 DEPTOR DPEP2 CCL5 GRM8 EGR4 TNFSF18 TNNI1 STAT4 PLEKHA4 KCNA2 HERC5 SERPINE1 ANGPTL1 PDYN IFNE IFNL2 ZNF730 ZBP1 NKAIN1 GBP1 APOL1 TNF ANKRD1 CD274 IL27 CELSR2 ACOD1 AIM2 IFIH1 HECW1 GAL3ST4 EPSTI1 GPBAR1 CCL7 NAPSA CD38 LIPH FAM180B PDCD1 SPATA12 GP1BA DSCAM LYVE1 CXCL10 PPFIA4 MGAM TRIM31 SLC8A1 ADGB TBX1 ISG20 TCIM CPNE5 SLC28A1 BCL2L14 ISG15 TRAPPC3L SYT16 GMPR VIPR1 DCLK3 IFITM2 S100A8 MX1 TMCC3 MNDA IFNL1 TMEM171 PIGR CHI3L2 HSF4 ATP10A STK32A TNFAIP6 NTRK2 CEBPE LHCGR APOBEC3G IFNL3 PLSCR2 SLC38A5 ELF5 SLC8A2 SERPINA1 MCOLN2 CAMK2B ILDR1 IRF1 SDK1 CD69 ASAH2 ANGPTL4 LOC122455342 HEATR9 JAK3 FPR1 MSC ANKRD22 CCL4L2 LRFN5 MAP2K6 SCN3A PDE1A PLAAT4 CCL14 GPR84 IFNA1 FAXDC2 IL18RAP IL22RA2 RABGAP1L CIROZ WIPF3 GDPD5 HUNK ATP6V1C2 CD300LB RANBP3L SERPING1 CR2 CACNA2D3 GBP2 PAPPA2 PTCRA FGL1 ACSBG1 PDK4 CFH LY9 AKT1S1 CLEC3B CASP5 GFRA2 IL15RA TAP1 TAFA3 TRDN H3C14 LGI2 IRF7 CCL3 COL2A1 TRIM50 FCGR3A CALHM5 IFNA14 SEMA4A IL1RN CYP17A1 RASGEF1C PTX3 SEMA4D LAD1 MAMDC2 KIAA0408 GBP4 IL6 TSPAN32 ABCA10 BATF2 STEAP1B CSAG3 CH25H AJAP1 MMP3 IFNA13 HAPLN3 RORB APOBEC3A ESPN TNIP3 LTA SOCS1 TMEM71 IL21R RNF112 SELL GAREM1 IL1B NOD2 CGAS IFI35 IFITM1 SHOX2 SLC4A10 CMPK2 CD226 RASL11B ETV7 IL1A AGR2 STAT1 SMIM11 OASL FOXA1 ADGRE1 IL7R DNAH7 ITGA2 OAS2 SCGB3A2 PTGS2 NLRC5 TREML1 ASPHD2 CXCL11 GCSAM M1AP IL4I1 MDGA1 CCL3L3 ABCA2 KIZ C1RL PRAM1 RSAD2 ZNF704 STAP1 NKD1 CEP97 OTOG IFIT1 COXFA4L3 ROBO1 GABRA3 CD40 LOC124904411 NEURL3 MT2A WNT5A KLRK1 HERC6 ADRA2B MFRP APOL6 CLEC19A CD300E CACNB1 KCNJ10 DPF3 ASB11 NKX3-1 MMP13 TOX2 CEACAM1 IFNA8 ZBTB20 OCSTAMP LHFPL1 BMAL2 ZBTB32 RUFY4 APOL3 NKG7 IDO2 PMAIP1 CAPN11 UBD MISP3 RHOH CD1D PLXDC1 IFNA2 CCL8 SAMD9 ANKRD53 GBP3 GIMAP5 PCDH19 TNFSF10 CCR7 FFAR2 SLC22A16 JAML ADHFE1 SAMD9L TRIL PDE4B MMP7 NCF1 PRCD S100Z UNC5C C11orf96 NPIPA3 ACTN2 HLA-F C5AR2 BRIP1 GALNT3 CXCL9 TOGARAM2 PDGFRL GUCY2D CALHM6 NLRP1 DNAAF1 HOOK1 HAS2 IDO1 ASCL2 GRIN3A FCGR3B IL15 IL2RA ATF5 RIPOR2 C1QTNF3 PSMB9 H2BC18 LAP3 DCST2 TAS2R5 PSORS1C1 ESR1 IFIT3 TBC1D10C TNFRSF9 TMEM72 LAMP3 NECAB2 NTN1 ZNF573 HELZ2 C1QTNF5 EPHB1 MT1F RIGI C1orf56 PLPPR4 KIAA0040 CCM2L AZIN2 EGR3 POC1B-GALNT4 RNASE2 MYO1G FNDC5 IFNW1 AGAP2

Column: DataSheet_3.xlsx-WT_MOCK_vs_WT_ZIKV-symbol
Caption: Click here for additional data file
Genes (389): CCL14 HERC5 CCL2 BMAL2 OAS2 NCF1 NECAB2 OCSTAMP CD38 ZNF704 IL27 ADAMTS16 PSMB9 LAMP3 SLC8A2 IFNL3 SDK1 ACTN2 ITGA2 CXCL11 IL15RA ANGPTL1 STEAP1B AJAP1 UNC5C ESPN GCH1 ANGPTL4 AIM2 USP18 VIPR1 ACOD1 ASAH2 CD40 CACNA2D3 PDGFRL CD300E IL1RN LAG3 SLC4A10 CELSR2 TAS2R5 SOCS3 RIGI MFRP JAK3 CCL8 PRAM1 IL21R MMP7 KIAA0040 PDK4 GPBAR1 CSAG3 IL1B DIO2 CHI3L2 HAPLN3 C5AR2 IFNL1 PAPPA2 TNNI1 CACNB1 GDPD5 PDE1A CCM2L NTRK2 COXFA4L3 TMEM72 SPATA12 CCL4 IL22RA2 ASTL IL1A CLEC3B EGR3 IDO1 SERPINE1 TRIL CD226 CSMD1 LYVE1 MX1 TAP1 NAPSA PPFIA4 DCST2 IFNA13 AZIN2 CALHM6 ATF5 CYP17A1 BCL2L14 CGAS GFRA2 RIPOR2 PDYN TNFAIP6 TMCC3 DPF3 TREML1 RORB ROBO1 ABCA10 NOD2 IFI35 MT1F FCGR3A AGR2 IL2RA SLC38A5 SLC28A1 ZBP1 HUNK AGAP2 PLPPR4 ADHFE1 TRIM31 ZNF395 SAMD9 HLA-F MT2A CLEC19A HSF4 PLXDC1 ATAD3C GMPR STAP1 EXOC3L1 CD69 CAPN11 ACSBG1 GBP5 IFIT2 SEMA4D ISG15 P2RX1 FAXDC2 GAREM1 LHCGR IFIT3 FFAR2 PALM2AKAP2 RASGEF1C GBP2 AKT1S1 RNASE2 HSH2D TRDN TBX1 GPR84 SECTM1 ATP6V1C2 PMAIP1 CEACAM1 CCL3 IFIT1 C1RL TSPAN32 OTOG DCLK3 S100A8 DNAH7 ESR1 DLEC1 TAFA3 MGAM ABCA2 CXCL9 FAM180B RASL11B SCGB3A2 PDE4B CD7 IFNW1 HELZ2 RNF43 CLEC4E CIROZ NPIPA3 LAD1 IL32 CCL3L3 KLRK1 GBP4 PTX3 APLN IRF1 OASL FOXA1 PCDH19 NFE2L3 ILDR1 IFITM2 C1QTNF5 POC1B-GALNT4 HES4 APOL6 SELL CD1D KIZ GUCY2D CCL4L2 ISG20 MX2 PDCD1 FGL1 IRF7 EGR4 ELF5 H3C14 IFIH1 SLC22A16 RHOH TBC1D10C LTA EPSTI1 NLRC5 APOBEC3G TOX2 HECW1 PLSCR2 GAL3ST4 MAMDC2 MSC TRIM50 STAT1 RTL9 SMIM11 IDO2 CH25H GABRA3 TMEM171 ADRA2B MYO1G TOGARAM2 CD274 GRM8 SOCS1 UBD SEMA4A LIPH ADGB STUM GRIN3A CD300LB SYT16 MDGA1 NKG7 CALHM5 LHFPL1 FPR1 RFLNA PLEKHA4 MCOLN2 LY9 SCN3A MNDA MMP13 CCR7 RUFY4 PRCD PAK6 RABGAP1L PSORS1C1 COL13A1 EML6 NTN1 CEBPE IFITM1 KLRC4-KLRK1 PIGR KIAA0408 SLC22A4 RSAD2 ADGRE1 WIPF3 APOL3 HERC6 SAMD9L ZNF730 NEXN MAP2K6 WARS1 SLC8A1 TNIP3 C11orf96 IFNL2 CCL5 BRIP1 RHEBL1 ATP10A ANKRD1 H2BC18 GP1BA FNDC5 IFNA8 IFNA1 RANBP3L ANKRD53 HOOK1 DNAAF1 ZBTB20 IL7R CPNE5 IFNE GBP1 NLRP1 FPR2 SERPING1 S100Z ASPHD2 STAT4 LRFN5 IFNA14 NEU4 LGI2 TNFSF10 CMPK2 ANKRD22 M1AP GALNT3 BATF2 FCGR3B TNF TNFRSF9 NT5C3A TNFSF13B PLAAT4 STK32A PTGS2 HESX1 CR2 SERPINA1 SAA1 NKD1 ZNF573 KCNJ10 GIMAP5 SHOX2 RTP4 ZBTB32 KCNA2 DSCAM NPR1 IL6 LAP3 APOL1 TNFSF18 IL15 RNF112 TRAPPC3L EPHB1 TCIM NKAIN1 MISP3 CAMK2B KLHL13 NKX3-1 ETV7 CEP97 IFNB1 HEATR9 ASB11 HAS2 IL4I1 COL2A1 CXCL10 CFH WNT5A CCL7 NEURL3 GCSAM IL18RAP PTCRA C1QTNF3 DEPTOR TMEM71 DPEP2 TJP2 IFNA2 MMP3 ASCL2 C1orf56 JAML APOBEC3A CASP5 VEGFC GBP3

Column: DataSheet_3.xlsx-MUT_MOCK_vs_MUT_ZIKV-Gene
Caption: Click here for additional data file
Genes (568): GCH1 SPIN2A FAIM2 CD300E STAB1 ABTB2 GABRB2 IL18RAP RND1 ARC DNAAF1 APLN RTP4 RANBP3L CAMSAP3 MMP13 SLC6A9 HERC5 TRDN FRMD3 SMIM35 ADAM33 GP1BA SEMA4D REELD1 S100A8 CNMD GPR157 PADI1 SEMA4A DUSP8 ZNF365 IFFO2 HLA-DQA1 SUSD3 KLRK1 GBP4 IFIT1 SHMT1 NKG7 ZBTB32 FNDC5 SOCS3 CCL20 ASTN1 SLCO5A1 ERMN SECTM1 RORB GBP1 IL15RA GIPC2 TMEM253 KCTD15 NFE2L3 GJB2 RNASE6 F2RL3 CXCL11 SERPINB9 CD28 CTSF AFF3 ANGPT2 CCER2 CD200R1 ARSJ TDRP SCAMP5 XIRP1 NCF1 NAPSA SCN3A ANKRD53 HLA-DQA2 SGPP2 AGR2 SLC7A5 AOC3 SYCE2 MYEOV FAM167A HORMAD1 MARCHF3 RASD1 PMAIP1 FLT4 RGS18 FOXF1 FGF2 FOXA1 RGCC C7 FOXD4 SPON1 CKB USP18 IL27 MAP2 TNFRSF10A SLC30A10 RIMBP3 MCOLN2 CLEC17A PTGER4 IRF4 CXCL10 GCNT1 TJP2 FAXDC2 NSG1 OASL PPFIA4 FSTL4 NOCT ELFN2 CCL3L3 AXDND1 FOXC1 SHANK2 MSX1 ADAM23 PDZD2 ITGB8 SLC40A1 FPR1 P3H2 PLA1A CCM2L PLXDC1 FAM43A OAS2 SAMD14 IL4I1 GRM8 CCL5 CLEC3B BRME1 CBX8 L1CAM PTPRD IFNL1 MANSC4 ADHFE1 AMN IL36RN PLK5 ASS1 FAM222A PLSCR2 GPR150 TMT1B GRIK5 IFI44L EGR3 GLDN HS3ST3A1 FGL2 P2RX6 PSCA PDE1A TMEM217B C3 IFIT2 BTG3 ADORA2A ZNF704 DHRS9 SDC4 TMT1A IL20RB IFNB1 MYO5B FBXO17 CLDN1 TNFSF18 ALX1 LPAR3 DNAJB4 CXCR4 CD38 JAK3 CCL15 INSYN2B ATP2A1 ZNF442 APOL3 RAB11FIP4 TIGD4 IFNL2 MDGA1 IER3 IL7R CHST2 LAD1 MX1 IDO2 SOCS1 PTGS2 SLC8A2 NLGN4X CDHR3 BIRC3 ERICH3 LPAR6 PCDHA2 EPSTI1 FOXD1 CMYA5 PAX6 SPTBN4 ASB11 COL17A1 NRCAM CACNA2D3 QPCT MX2 ALB ITPR3 CD1D SNAI1 ZNF541 GSX2 STX11 IDO1 AFP HLA-F ETV7 NFKBIZ ACHE TNFAIP6 KCNG3 ISG20 ASTL DPEP2 USHBP1 HRH1 OXTR ACTN2 AOC2 PHLDA2 TBC1D3D CLEC4E S100A2 PTN TMPRSS13 TRIM50 PLEKHG5 ERRFI1 DCLK3 IL1A CSMD2 PGA3 ANGPTL4 CALHM5 SAA1 DUSP1 SLC46A2 JPH4 CFAP161 SSTR2 MGAM COL4A4 IFI6 RASGEF1C TNFAIP3 LAMP3 RERG ALK PLEKHA6 KCNMB4 TMEM221 ASIC1 ZNF491 COXFA4L3 FZD9 CASP5 ATP2A3 IZUMO1 CEBPE GPR153 TAC4 HEATR9 SPATC1 PDK4 TEX15 KLF4 GCM1 SMAD6 FOSL1 FCER2 IL2RA NKX3-2 LAMA3 CACNG4 ACOD1 IFNA1 CD209 CARD11 LYVE1 STYXL2 HES4 ABLIM2 CGN ILDR1 ADGRB1 ELOVL7 FBXL16 JAML RHCG ULBP1 C2orf72 ADAMTS14 LOC124904411 CX3CR1 GSTM2 RBM11 DNM1 MYO3A EGR4 TMEM37 SFRP4 KCNJ10 HGF CAVIN4 TMEM71 IFNA13 C1RL CFAP73 IL12B MYOM2 HOXB9 ITGA4 NR4A2 GBP2 SEPTIN4 KDM6B ADAMTS15 MAP2K6 SGMS2 SPNS2 GASK1A HIVEP2 LGI2 SIDT1 CELSR2 CACHD1 ICAM5 ZC3H11B CEMIP GSTA4 KAZALD1 VAX2 C10orf67 GAREM1 HYDIN DSCAML1 IFNW1 GCNT4 FZD4 SUSD4 IL32 IL6 CCR7 B9D1 UBD SEMA3D MFRP ELFN1 EHD1 TRAF1 NEFM PGA4 PRCD PDE4B H2BC18 PLEKHA4 RASL11B TRIM29 CCL4L2 AMT IL17C IFI27 DLL4 IL1B CLCN1 RIPOR2 CDCA7 COL20A1 AICDA GABRR2 MAP1LC3A ABHD12B OSR2 CXCL2 RHOBTB1 GPR34 DLEC1 MSC ODAD4 CD80 TNFSF9 RIMS3 IRAK2 KYNU AP1S3 FAM171A1 NTN1 NEURL3 MARCKSL1 CAND2 MACC1 TMEM191C RPS6KA6 C17orf107 NPHS1 SPAG8 ARMH4 LAMC2 CXCL5 FAM180B MAMDC2 PLK2 LRFN5 NKX3-1 SALL1 STEAP1B TMEM72 C1QTNF1 CDH6 CIROZ ADM5 DRAM1 PRRT2 SPEF2 GBP5 SELL IL1RAP RTL9 HIP1R FOSB TMC1 EDA LAMB3 SLAMF7 NKAIN1 KLHL13 GABRA3 CATSPERB FSD2 CXCL3 C4orf36 TNFRSF9 IL15 DDIT4L ADGB PZP HAPLN3 PTGER3 IFNA2 C5AR2 CHI3L2 KMO HR IGF2BP1 DMRTA2 CCL7 CXCL8 TSSK3 SPATC1L CD70 SMAD7 ZC3H12A IFNL3 PDE4DIP H3C14 NECAB2 DLX2 ARHGAP23 KCNA5 TAFA3 TNF CSF3 TSPOAP1 FAM177B GRIN1 C1QTNF5 SLC28A1 ADM SLC8A3 SCN7A MYO1G AK4 IRAG1 BCL2L11 CXCL9 ZCCHC12 GIMAP7 PLEKHG4 PREX2 METTL27 CFAP44 CSAG3 INHBA DPYSL4 ANO9 TMCC3 HSD11B1 PKD1L3 ADAD2 HSF4 RRAD CACNA1G TNFRSF18 HS3ST3B1 GEM NEU4 FIGN CR2 HP TSPAN32 ANKRD22 G0S2 IFNA14 IRF1 IFIT3 LRRC32 CMPK2 HGFAC CYP7A1 MPZL2 CRLF2 DNAH17 WNT5A NPR3 RNASE1 C2CD4A TNIP3 LTA RORA ASRGL1 DCLK2 CD93 PNMA5 CCDC171 ITGB6 TMEM158 ANKRD33B SYT16 PLEKHG6 P2RY13 RASGRP4 EPOP C11orf96 CXCR5 SERPINA1 SPINK1 NLRP1 BMAL2 CITED4 ALDH8A1 ISG15 IFNA8 P2RY12 KCNK5 DISP3 P2RX1 STUM

Column: DataSheet_3.xlsx-MUT_MOCK_vs_MUT_ZIKV-symbol
Caption: Click here for additional data file
Genes (566): CXCL2 C17orf107 QPCT DLX2 SELL STAB1 IL20RB RASL11B IL27 P2RY12 IFNA13 PADI1 TRIM50 ELFN2 GP1BA IDO1 DPYSL4 UBD MDGA1 S100A8 CCL20 RND1 ITGB6 RASD1 SOCS3 F2RL3 MYO1G IFNL1 NECAB2 BRME1 CBX8 PGA3 H2BC18 NLGN4X RTL9 ASIC1 P2RX6 S100A2 ANKRD22 TNIP3 DSCAML1 CFAP73 CEMIP TJP2 ZNF365 DRAM1 CALHM5 ODAD4 RIMS3 C4orf36 P3H2 PCDHA2 TAFA3 TMPRSS13 FAM180B GABRR2 SPINK1 TNFRSF9 ADM5 RNASE1 SPIN2A ZC3H12A P2RX1 FSTL4 ACOD1 CDHR3 KLHL13 TMEM158 CCL7 SLC46A2 IFI6 CD300E NCF1 RTP4 COXFA4L3 STEAP1B SDC4 CHI3L2 CD38 CAVIN4 AOC2 AMN SPATC1 ASRGL1 ISG20 NEURL3 CEBPE SMAD7 MAP1LC3A MARCKSL1 NKG7 CLEC3B FSD2 IFNA1 ADAMTS14 NSG1 CGN SPON1 AXDND1 FLT4 ALB NPR3 DNAJB4 CXCL8 KCNJ10 BMAL2 FAM171A1 KAZALD1 KMO CSAG3 PLEKHG5 RHOBTB1 ETV7 IFNB1 ATP2A3 HYDIN EDA IL1B WNT5A SHANK2 C2orf72 GPR150 SPAG8 PTGER4 SPNS2 IFIT1 CD209 HOXB9 ARMH4 CACNA1G PKD1L3 TRDN PLEKHG4 FOXC1 RERG HSD11B1 RIMBP3 ATP2A1 SLC28A1 ZC3H11B SMAD6 SCN7A LAMC2 MX2 DLL4 GSX2 FOXF1 SLAMF7 SFRP4 TMC1 DMRTA2 SLC8A3 B9D1 TRIM29 SYT16 PTN IFIT3 CXCL10 TNFRSF10A NEFM KCTD15 RIPOR2 RASGEF1C GABRA3 ANGPTL4 DPEP2 BIRC3 ACHE DUSP1 MX1 MANSC4 MMP13 JPH4 C2CD4A CNMD HIVEP2 NFE2L3 OXTR ASTL IDO2 NAPSA SEMA4A TMEM72 CACNG4 IL15 GIMAP7 LTA IL7R CCER2 CD80 LAD1 STUM FOSL1 PTGER3 ADAM33 LGI2 VAX2 C5AR2 ITGB8 CFAP44 NEU4 ANGPT2 NOCT IL4I1 TMT1B GCH1 SMIM35 FRMD3 ALK TNFSF18 TIGD4 ELFN1 P2RY13 DHRS9 AK4 GIPC2 MAP2 SPATC1L IL17C FZD9 ELOVL7 CYP7A1 HGF FCGR2C HR MYO3A GABRB2 BCL2L11 CMYA5 ALX1 CSMD2 HP CITED4 NKAIN1 SGMS2 PTPRD PDE1A C3 LAMP3 ADAMTS15 SEMA3D HES4 CCM2L SSTR2 CD1D MACC1 CMPK2 RPS6KA6 PGA4 ILDR1 OSR2 ZNF491 SALL1 MAP2K6 PAX6 TEX15 IRAG1 NPHS1 ADAD2 NKX3-2 COL4A4 IFNA2 PLK2 ERMN TMEM37 HAPLN3 LRFN5 CCL4L2 SPEF2 CD70 PLEKHA6 ADAM23 CD28 CDH6 CCL3L3 HORMAD1 FOSB AOC3 IRF4 SEMA4D PHLDA2 ARC ZNF442 IL1A JAML HS3ST3A1 FZD4 LPAR6 SAMD14 SAA1 CXCL9 TMT1A ERRFI1 TMEM71 HERC5 IFI27 GBP4 ABLIM2 IL36RN PLEKHA4 SLC30A10 BTG3 ITGA4 MSC ADGB GBP2 DUSP8 DLEC1 TRAF1 GCNT4 GRM8 SLCO5A1 RAB11FIP4 L1CAM DCLK2 HSF4 MCOLN2 CD200R1 GJB2 FAM43A SOCS1 FAM177B PDE4B GSTA4 SUSD3 MAMDC2 CLCN1 OASL HEATR9 OAS2 CHST2 IL15RA IFIT2 ABTB2 TNFAIP3 PTGS2 JAK3 FOXD1 IFNL3 PRRT2 PLSCR2 C11orf96 MFRP EGR4 APOL3 HRH1 FAIM2 CXCL3 PMAIP1 NFKBIZ ISG15 ZNF704 TNFRSF18 NR4A2 MPZL2 GLDN FPR1 STX11 CDCA7 CFAP161 AFF3 CXCL11 NTN1 FGL2 KCNG3 PLA1A AICDA USHBP1 ACTN2 TAC4 CAMSAP3 CASP5 MSANTD3-TMEFF1 GSTM2 PDZD2 IRF1 CR2 EPSTI1 PDK4 GBP5 ADM MGAM C1QTNF5 IL1RAP IL6 HLA-DQA2 APLN CSF3 CATSPERB CLEC4E CELSR2 TNF DNAH17 SUSD4 PDE4DIP LRRC32 AGR2 KLF4 FBXL16 CACHD1 GRIK5 CARD11 FAXDC2 SIDT1 ASB11 ZBTB32 C1RL IFI44L GPR157 ADHFE1 CAND2 IFNA8 CKB HLA-DQA1 KCNK5 IER3 GPR34 CACNA2D3 TDRP G0S2 RGCC DNAAF1 RBM11 TMCC3 LPAR3 KCNA5 FBXO17 SCAMP5 PPFIA4 FAM222A CXCR4 AP1S3 PLEKHG6 ARHGAP23 TNFAIP6 ITPR3 C1QTNF1 CXCR5 FIGN LAMA3 ULBP1 KLRC4-KLRK1 CX3CR1 ASTN1 GASK1A HIP1R INSYN2B SERPINB9 SECTM1 IL32 KLRK1 MYO5B METTL27 SLC7A5 TSSK3 CXCL5 GAREM1 SYCE2 CCL15 RGS18 SHMT1 IFNL2 PLXDC1 IGF2BP1 ADGRB1 DDIT4L IL18RAP ZNF541 EPOP TMEM253 FOXD4 MYEOV XIRP1 TSPAN32 GPR153 HLA-F COL17A1 AMT RASGRP4 ARSJ KDM6B CRLF2 CD93 ANKRD33B CTSF DISP3 PLK5 FNDC5 FCER2 LAMB3 CLEC17A TSPOAP1 HGFAC SGPP2 TBC1D3D MSX1 COL20A1 RANBP3L CLDN1 HS3ST3B1 CIROZ FAM167A SNAI1 SLC6A9 RORB RNASE6 GBP1 ANKRD53 ERICH3 SERPINA1 IFNA14 INHBA FOXA1 SLC8A2 DCLK3 GCNT1 IRAK2 ASS1 GRIN1 H3C14 TMEM191C IFNW1 ADORA2A DNM1 KCNMB4 CCR7 ABHD12B RRAD RORA CCL5 SCN3A IL12B GCM1 USP18 SLC40A1 ANO9 TMEM221 RHCG SOD2 ALDH8A1 IFFO2 PZP NRCAM LYVE1 C7 CCDC171 TNFSF9 MYOM2 NKX3-1 FGF2 NLRP1 PSCA SPTBN4 IZUMO1 GEM C10orf67 PREX2 PRCD ZCCHC12 EGR3 EHD1 KYNU AFP ICAM5 PNMA5 IL2RA
